Gene lists read by software from the paper's tables and supplementary files (Rummagene). Names were converted to human gene symbols, whatever the organism studied; row order is not kept.

Genes (12): THBS2 TIMP1 THBS1 PDGFA AKT1 IGF1 FGF2 TIMP3 TGFB1 MMP2 MMP9 EGF
Column: aging-02-791.nxml--Genes
Caption: inhibited by hUCBSC treatment (Figure 3B). This downregulation was significantly pronounced in co-cultures of SNB**1**  Effect of hUCBSC treatment on the expression of angiogenic molecules in glioma cellsSNB19AKT1ANG1ANG2EGFFGF2IGF1MMP-2MMP-9PDGF-ATGFB1THBS1THBS2TIMP-1TIMP-2TIMP-3VEGF-A

Paper: PMC3006022
